Gene lists read by software from the paper's tables and supplementary files (Rummagene). Names were converted to human gene symbols, whatever the organism studied; row order is not kept.

Genes (9): CAT, CDX2, GAPDH, GPX4, PCNA, POU5F1, SIRT1, SOD1, SOD2
Column: Table_1.DOCX-0-Gene_symbol
Caption: the 2−ΔΔCT method using GAPDH mRNA as normalization. Primer sequences used are listed in **Supplementary Table S1**  Click here for additional data file

Paper: PMC9011099
